Source: Rummagene, which extracts columns of genes from supplementary tables. Genes are given as human symbols even where the study used another organism, and not in the table's order.

Genes (55): BSND, CABP2, CLDN14, CLIC5, COCH, COL11A2, COL4A6, DIABLO, DIAPH1, ESPN, EYA4, GJB2, GJB3, GJB6, GRHL2, GRXCR2, HOMER2, KCNQ4, LHFPL5, MARVELD2, MET, MYH14, MYH9, MYO15A, MYO1A, MYO3A, MYO6, MYO7A, NARS2, OSBPL2, OTOA, OTOF, PCDH15, POU3F4, POU4F3, PRPS1, PTPRQ, RDX, RIPOR2, SERPINB6, SLC17A8, SLC26A4, SLC26A5, SMPX, STRC, TBC1D24, TECTA, TJP2, TMEM132E, TNC, TPRN, TRIOBP, TSPEAR, USH1C, WHRN
Column: SCIENTIFICA2016-7576064.nxml--Locus
Caption: nonsyndromic congenital hearing loss and mutations that cause malfunctional proteins in the inner ear (**Table 1**)  Genes related with nonsyndromic hearing lossDIAPH1KCNQ4GJB3 (Cx31)GJB2 (Cx26)GJB6 (Cx30)MYH14CAECAM16TECTACOCHEYA4MYO7ACOLL11A2POU3F4MYH9ACTG1MYO6SLC17A8TFCP2L3MYO1AMIR96TJP2TNCSMAC/DIABLOTBC1D24OSBPL215q25.2MYO15ASLC26A4OTOFCDH23ATP2b2/PMCA2STRCUSH1COTOAPCDH15RDXTRIOBPCLDN14MYO3AWHRNESRRBESPNTRICCOL11A2SLC26A5TMHSBSNDTPRNPTPRQGJB3CABP2NARS2METTSPEARTMEM132EGRXCR2EPS8CLIC56p22.3SANS/USH1GUSH2AVLGR1BPRPS1SMPXCOL4A6

Genes (52): ACTG1, BSND, CABP2, CDH23, CLDN14, CLIC5, COCH, COL11A2, COL4A6, DIAPH1, EPS8, ESPN, ESRRB, EYA4, GJB3, GRHL2, GRXCR2, KCNQ4, LHFPL5, MET, MYH14, MYH9, MYO15A, MYO1A, MYO3A, MYO6, MYO7A, NARS2, OSBPL2, OTOA, OTOF, PCDH15, POU3F4, PRPS1, PTPRQ, RDX, SLC17A8, SLC26A4, SLC26A5, SMPX, STRC, TBC1D24, TECTA, TJP2, TMEM132E, TNC, TPRN, TRIOBP, TSPEAR, USH1C, USH2A, WHRN
Column: SCIENTIFICA2016-7576064.nxml--Gene

Paper: PMC4775805
